Gene lists read by software from the paper's tables and supplementary files (Rummagene). Names were converted to human gene symbols, whatever the organism studied; row order is not kept.

Genes (372): ABCC1, ABCC3, ABCG2, ACE, ACP3, ACVR1B, ADAM10, ADAM15, ADAM9, ADRA1A, ADRB1, AFP, AGTR1, AGTR2, AKAP5, ALB, ALCAM, ALOX12, ALOX15, AMH, ANPEP, ANXA2, ARRB1, AXL, BAK1, BAX, BCL2, BCL2L1, BCL2L11, BDKRB1, BDKRB2, BIK, BMP2, BMP4, BNIP3, BRCA2, BTC, CA9, CACNA1G, CALCRL, CANX, CAV1, CCL2, CCL26, CCL5, CCN1, CCN2, CD151, CD2, CD22, CD24, CD38, CD4, CD40, CD40LG, CD44, CD47, CD55, CD59, CD80, CD81, CD82, CD86, CD9, CDC42, CDH1, CDH2, CDH3, CDH5, CEACAM1, CGA, CLN3, CLU, CNR1, COL18A1, COL1A1, COL4A3, CRH, CRIPTO, CSF1R, CSF2, CSF2RA, CSF3, CTNNB1, CTSD, CX3CL1, CXADR, CXCL12, CXCL8, CXCR2, CXCR4, CYP17A1, DAG1, DCN, DCT, DDR1, DKK3, DNASE1, DPP4, DRD2, EDN1, EDN3, EFNA1, EFNA5, EGF, EGFR, ELK1, ENG, EPCAM, EPHA2, EPO, EPOR, ERBB2, ERBB3, ERBB4, ESR1, EXT1, F2R, F2RL1, FAS, FASLG, FCER2, FGF1, FGF10, FGF2, FGF4, FGF6, FGF7, FGF8, FGFR1, FGFR2, FGFR3, FGFR4, FLT1, FLT3LG, FLT4, FN1, FOLH1, FRS2, FST, FUT1, FZD7, GAS6, GDF15, GFRA1, GH1, GHR, GHRH, GHRL, GJA1, GJB1, GLP1R, GNA12, GNRH1, GSN, HAS2, HAS3, HBEGF, HLA-A, HPN, HRAS, HRG, HSD11B1, ICAM1, IER3, IFNG, IGF1, IGF1R, IGF2, IGF2R, IGFBP1, IGFBP2, IGFBP3, IGFBP5, IGFBP6, IGFBP7, IL10, IL13, IL13RA2, IL15, IL15RA, IL1A, IL1B, IL1R1, IL2, IL24, IL2RA, IL4, IL6, IL6R, IL6ST, INHA, INHBA, INS, INSR, ITGA2, ITGA3, ITGA4, ITGA5, ITGA6, ITGAE, ITGAV, ITGB1, ITGB2, ITGB3, ITGB4, ITGB5, KDR, KIT, KLK3, KLKB1, LALBA, LAMA3, LAMA5, LAMB3, LGALS3, LIF, LOX, LPA, LPAR2, LPL, LRPAP1, LTF, LY6D, MAP3K12, MCAM, MCL1, MERTK, MET, MME, MMP1, MMP11, MMP13, MMP14, MMP2, MMP3, MMP7, MMP9, MRAS, MSMB, MSN, MTOR, MUC1, MUC2, MUC4, NCAM1, NGFR, NOG, NOTCH1, NRG1, NRP1, NTRK1, NTRK2, NTRK3, NTSR1, OCLN, OSM, OXTR, P2RX7, P4HB, PDGFB, PDGFRB, PDPK1, PECAM1, PLAT, PLAU, PLAUR, PLD1, PLD2, PLG, PLPP1, PMEL, PRF1, PRKCB, PRKCD, PRKCZ, PRKD1, PRL, PRLR, PSCA, PSEN1, PSEN2, PTAFR, PTCH1, PTGS1, PTGS2, PTH, PTHLH, PTPN6, PTPRC, PTPRF, PTPRM, RAF1, RAMP1, RAMP2, RAP1A, RASGRF1, RDX, RECK, RET, RHOA, RHOB, ROS1, SDC1, SDC2, SDHC, SELE, SELL, SELP, SELPLG, SEMA4D, SERPINA1, SERPINB2, SERPINC1, SERPINE1, SHBG, SLC4A1, SLC5A5, SMO, SPARC, SPINT2, SPP1, SST, SSTR2, ST14, TBXA2R, TEK, TF, TFRC, TG, TGFA, TGFBR1, TGFBR2, TGM2, THBS1, THBS2, THPO, THY1, TIMP1, TIMP2, TIMP3, TIMP4, TJP1, TLR1, TLR2, TNC, TNF, TNFRSF10A, TNFRSF10B, TNFRSF10C, TNFRSF10D, TNFRSF11A, TNFRSF11B, TNFRSF13B, TNFRSF1A, TNFRSF9, TNFSF10, TNFSF11, TNFSF13, TNFSF13B, TPMT, TRA, TRPC1, TRPM8, TSHR, VANGL1, VCAN, VEGFA, VEGFC, VEGFD, VIPR1, VTN
Column: 1471-2105-7-354-S1.xls-prostate_375-Name
Caption: in-house EMCIT concept. The list of hits is enclosed with this article on-line, see **Additional file 1**  Additional File 1Data mining hit list for six common cancer types. This file contains detail information about gene products identified in six tumor-tissue types. The genes are listed in six separate Excel spreadsheets by gene name, synonyms, description, UniProt accession codes, and IPA-based cellular location and family  Click here for file

Genes (453): ABCB1, ABCB4, ABCC1, ABCC3, ABCG2, ACSL5, ACVR1, ACVR1B, ADAM12, ADAM15, ADAM9, ADM, ADORA3, AFP, AGTR1, AGTR2, AHSG, AIMP1, ALB, ALOX15, AMH, ANPEP, ANXA2, APOE, APP, AREG, ARRB1, ARRB2, ATP2B1, AXL, BAK1, BAX, BCAN, BCL2, BCL2L1, BCL2L11, BCL2L2, BDKRB2, BIK, BMP2, BMPR1A, BNIP3, BNIP3L, BRCA2, BSG, BTC, BTK, CA9, CACNA1G, CANX, CAV1, CBL, CBX5, CCL2, CCL21, CCL25, CCL27, CCL3, CCL4, CCL5, CCL7, CCN1, CCN2, CCR2, CCR5, CCR9, CD14, CD151, CD19, CD2, CD22, CD24, CD36, CD4, CD40, CD40LG, CD44, CD47, CD55, CD59, CD68, CD70, CD80, CD81, CD82, CD86, CD9, CDC42, CDH1, CDH2, CDH3, CDH5, CEACAM1, CEACAM5, CEACAM6, CGA, CLN3, CLU, CNR1, CNTF, CNTN2, COL18A1, COL1A1, COL1A2, COL4A3, CR2, CRIPTO, CSF1, CSF1R, CSF2, CSF3, CSK, CTNNB1, CTSD, CTSL, CX3CL1, CXADR, CXCL1, CXCL12, CXCL8, CXCR3, CXCR4, CYP19A1, CYP1A1, CYP1B1, CYP2B6, DAG1, DCN, DKK1, DNASE1, DPP4, EDN1, EDN2, EDN3, EFNA1, EFNA5, EFNB1, EGF, EGFR, ELK1, ENG, ENPP2, EPB41L3, EPCAM, EPHA2, EPHB2, EPO, EPOR, ERBB2, ERBB3, ERBB4, ESR1, F2R, F2RL1, FAS, FASLG, FBLN1, FBLN5, FGF1, FGF2, FGF3, FGF4, FGF7, FGF8, FGFR1, FGFR2, FGFR3, FGFR4, FLT1, FLT3, FLT3LG, FLT4, FN1, FOLH1, FOLR1, FPR1, FPR2, FTH1, FURIN, FXYD5, GH1, GHR, GHRH, GHRL, GJA1, GJA4, GJB1, GML, GNRH1, GPC1, GPC3, GPER1, GPI, GRN, GSN, GZMB, HAS2, HBEGF, HRAS, HRH2, ICAM1, IFNB1, IFNG, IFNGR1, IGF1, IGF1R, IGF2, IGF2R, IGFBP1, IGFBP2, IGFBP3, IGFBP4, IGFBP5, IGFBP6, IGFBP7, IL10, IL11, IL13, IL15, IL18, IL1A, IL1B, IL1R1, IL2, IL24, IL2RA, IL2RB, IL3, IL33R, IL4, IL6, IL6R, IL6ST, IL7, INS, INSR, ITGA1, ITGA2, ITGA3, ITGA4, ITGA5, ITGA6, ITGAE, ITGAL, ITGAM, ITGAV, ITGB1, ITGB2, ITGB3, ITGB4, ITGB5, ITGB7, JAG1, KCNH2, KDR, KIT, KITLG, KLK3, KSR1, LALBA, LAMA3, LAMA5, LAMB3, LEP, LGALS3, LIF, LOX, LPA, LPAR2, LPL, LRP1, LRPAP1, LTBR, LTF, MAP2K2, MCAM, MDK, MET, MGAT5, MME, MMP1, MMP11, MMP13, MMP14, MMP15, MMP16, MMP19, MMP2, MMP3, MMP7, MMP9, MRAS, MS4A1, MSMB, MSN, MTOR, MUC1, MUC2, MUC4, NCAM1, NEU3, NF2, NGFR, NOG, NOTCH1, NOTCH2, NOTCH4, NRG1, NRP1, NTRK1, NTRK2, OCLN, OSM, OXTR, P4HB, PCSK2, PDGFB, PDGFRB, PECAM1, PGF, PHB1, PLA2G4A, PLAT, PLAU, PLAUR, PLD2, PLG, PMEL, POR, PPP2CA, PRF1, PRKCD, PRKCZ, PRKD1, PRL, PRLR, PSCA, PSEN1, PSEN2, PTCH1, PTGER1, PTGS1, PTGS2, PTHLH, PTPN6, PTPRA, PTPRC, PTPRF, PTPRG, PTPRJ, PTPRM, PTPRO, PTPRS, PYY, RAF1, RAP1A, RDX, RECK, RET, RHOA, RHOB, ROS1, RPSA, S1PR2, S1PR3, SDC1, SDC2, SEL1L, SELE, SELL, SELP, SELPLG, SEMA3A, SEMA3B, SEMA3F, SERPINA1, SERPINB2, SERPINE1, SERPINF1, SFN, SHBG, SHC1, SIRPA, SLC19A1, SLC3A2, SLC4A1, SLC5A5, SMO, SMPD2, SPARC, SPINT2, SPN, SPP1, SPRY2, SST, SSTR2, ST14, SULF1, TBXA2R, TBXAS1, TCN2, TEK, TF, TFF3, TFPI, TFPI2, TFRC, TG, TGFA, TGFBR1, TGFBR2, TGM2, THBS1, THBS2, THY1, TIMP1, TIMP2, TIMP3, TIMP4, TJP1, TLR1, TLR2, TNC, TNF, TNFRSF10A, TNFRSF10B, TNFRSF10C, TNFRSF10D, TNFRSF11A, TNFRSF11B, TNFRSF14, TNFRSF1A, TNFRSF1B, TNFRSF21, TNFRSF25, TNFRSF4, TNFRSF8, TNFSF10, TNFSF11, TNFSF13B, TNFSF14, TNFSF8, TPMT, TPT1, TSHR, VCAM1, VCAN, VEGFA, VEGFC, VIP, VTN, WNT1, WNT5A
Column: 1471-2105-7-354-S1.xls-breast_456-Name

Genes (590): A4GALT, ABCB1, ABCB4, ABCC1, ABCG2, ACP3, ACSL5, ACVR1, ACVR1B, ACVR2A, ACVR2B, ADAM12, ADAM15, ADAM28, ADAM9, ADORA2A, ADORA3, AFP, AGER, AGTR1, AGTR2, ALB, ALCAM, ALK, ALOX15, AMH, ANPEP, ANTXR2, ANXA2, APOE, APP, AREG, ARRB1, ARRB2, ASPH, ATP2B1, ATP6V0C, AXL, B4GALNT1, BAD, BAK1, BAX, BBS2, BCL2, BCL2L1, BCL2L11, BCL2L2, BDKRB1, BDKRB2, BIK, BMP2, BMP4, BMP6, BMP7, BMPR1A, BNIP3, BNIP3L, BSG, BTC, BTK, CA9, CACNA1G, CALCRL, CANX, CAV1, CBL, CCK, CCKBR, CCL1, CCL11, CCL13, CCL16, CCL17, CCL2, CCL22, CCL24, CCL25, CCL26, CCL3, CCL4, CCL5, CCL7, CCL8, CCN1, CCN2, CCR2, CCR5, CCR8, CCR9, CD14, CD151, CD19, CD1D, CD209, CD22, CD24, CD33, CD36, CD4, CD40, CD40LG, CD44, CD47, CD48, CD55, CD59, CD68, CD70, CD80, CD81, CD82, CD86, CD9, CD99, CDC42, CDH1, CDH13, CDH2, CDH3, CDH5, CEACAM1, CEACAM5, CEACAM6, CGA, CIB1, CLN3, CLU, CNTF, CNTN2, COL18A1, COL1A1, COL1A2, COL4A3, CR1, CR2, CRH, CSF1, CSF1R, CSF2, CSF2RA, CSF2RB, CSF3, CSF3R, CSK, CTNNB1, CTSD, CTSL, CX3CL1, CXADR, CXCL1, CXCL10, CXCL12, CXCL2, CXCL3, CXCL6, CXCL8, CXCL9, CXCR2, CXCR3, CXCR4, CYP1A1, CYP1B1, CYP2B6, CYP2D6, DCN, DCT, DNASE1, DPP4, DRD2, EDN1, EDN2, EDN3, EFNA1, EFNA2, EFNA5, EFNB1, EGF, EGFR, ELK1, EMP2, ENG, ENPP2, EPB41L3, EPCAM, EPHA2, EPHB2, EPHB6, EPHX1, EPO, EPOR, ERBB2, ERBB3, ERBB4, EREG, ESR1, F10, F12, F2, F2R, F2RL1, F3, F7, FAS, FASLG, FBLN1, FBLN5, FCER1G, FCGR2A, FGF1, FGF10, FGF2, FGF4, FGF7, FGF8, FGFR1, FGFR2, FGFR3, FGFR4, FLT1, FLT3, FLT3LG, FLT4, FN1, FOLH1, FOLR1, FPR1, FPR2, FST, FSTL1, FSTL3, FURIN, FUT1, FUT7, FXYD5, FZD7, GAP43, GAS6, GC, GCGR, GEM, GFRA1, GH1, GHR, GHRH, GHRL, GIPC1, GJA1, GJA4, GJB1, GLP1R, GML, GNA12, GNA13, GNA15, GNRH1, GP1BB, GPC1, GPC3, GPER1, GPR132, GSN, GUCA2A, GZMB, HAS2, HAS3, HBEGF, HLA-A, HLA-B, HPN, HRAS, HRG, HRH1, HRH2, HSD11B1, HTRA2, ICAM1, ICAM2, ICAM3, ICOSLG, IFNA2, IFNB1, IFNG, IFNGR1, IGF1, IGF1R, IGF2, IGF2R, IGFBP1, IGFBP2, IGFBP3, IGFBP5, IGFBP6, IL10, IL11, IL12A, IL12B, IL13, IL13RA2, IL15, IL16, IL18, IL1A, IL1B, IL1R1, IL1RN, IL2, IL24, IL2RA, IL2RB, IL2RG, IL3, IL33R, IL4, IL5, IL6, IL6R, IL6ST, IL7, IL9, IL9R, INHA, INHBA, INS, INSR, ITGA1, ITGA2, ITGA3, ITGA4, ITGA5, ITGA6, ITGA9, ITGAE, ITGAL, ITGAM, ITGAV, ITGAX, ITGB1, ITGB2, ITGB3, ITGB4, ITGB5, ITGB6, ITGB7, ITGB8, JAG1, JAG2, KCNH2, KDR, KIT, KITLG, KLK3, KLKB1, L1CAM, LALBA, LAMA3, LAMA5, LAMB3, LAT, LEP, LGALS3, LGALS3BP, LIF, LMNB1, LOX, LOXL1, LPA, LPAR2, LPL, LRP1, LRPAP1, LTA, LTB, LTBR, LTF, MAP2K2, MAS1, MBL2, MCAM, MDK, MET, MGAT3, MGAT5, MME, MMP1, MMP11, MMP13, MMP14, MMP15, MMP16, MMP19, MMP2, MMP3, MMP7, MMP9, MPL, MS4A1, MSMB, MSN, MSR1, MST1R, MSTN, MTOR, MUC1, MUC2, MUC4, NCAM1, NEU3, NF2, NGFR, NOG, NOTCH1, NOTCH2, NOTCH4, NRG1, NRP1, NTRK1, NTRK2, NTRK3, OCLN, OSM, OXTR, P2RX7, P4HB, PCSK2, PDGFB, PDGFRA, PDGFRB, PDPK1, PECAM1, PF4, PGF, PKD1, PKD2, PLA2G2A, PLA2G4A, PLA2G6, PLAT, PLAU, PLAUR, PLD1, PLD2, PLG, PLPP1, PMEL, POMC, POR, PPP2CA, PRF1, PRKCB, PRKCD, PRKCZ, PRKD1, PRL, PRLR, PRNP, PROS1, PSAP, PSEN1, PSEN2, PTAFR, PTCH1, PTGER1, PTGER2, PTGIS, PTGS1, PTGS2, PTH1R, PTHLH, PTPN6, PTPRA, PTPRC, PTPRF, PTPRG, PTPRJ, PTPRM, PTPRO, PYY, RAF1, RALBP1, RAMP1, RAMP2, RAP1A, RDX, RECK, RET, RGS3, RHOA, RHOB, ROBO1, ROS1, RPSA, S1PR2, S1PR3, SCARB1, SDC1, SDC2, SDCBP, SEL1L, SELE, SELL, SELP, SELPLG, SEMA3A, SEMA3B, SEMA3F, SEMA4D, SERPINA1, SERPINB2, SERPINC1, SERPINE1, SERPINF1, SHBG, SHC1, SIRPA, SLC19A1, SLC35A2, SLC3A2, SLC4A1, SLC5A5, SMPD2, SPARC, SPINT2, SPN, SPP1, SPRY2, SST, SSTR2, ST14, STATH, TBXA2R, TBXAS1, TEK, TF, TFF3, TFPI, TFPI2, TFRC, TG, TGFA, TGFBR1, TGFBR2, TGFBR3, TGM2, THBD, THBS1, THBS2, THPO, THY1, TIMP1, TIMP2, TIMP3, TJP1, TLR1, TLR2, TMPRSS3, TNC, TNF, TNFRSF10A, TNFRSF10B, TNFRSF10C, TNFRSF10D, TNFRSF11A, TNFRSF11B, TNFRSF14, TNFRSF1A, TNFRSF1B, TNFRSF4, TNFRSF8, TNFRSF9, TNFSF10, TNFSF11, TNFSF12, TNFSF13B, TNFSF14, TNFSF8, TPMT, TPT1, TRA, TRPC1, TSC2, UCP2, UGCG, VANGL1, VCAM1, VCAN, VEGFA, VEGFC, VEGFD, VIPR1, VTN
Column: 1471-2105-7-354-S1.xls-lung_598-Name

Genes (473): A4GALT, ABCB1, ABCB4, ABCC1, ABCG2, ACP3, ACSL5, ACVR1, ACVR1B, ACVR2A, ACVR2B, ADAM12, ADAM9, ADORA2A, AFP, AGTR1, ALB, ALCAM, ALOX15, ANPEP, ANXA2, APOE, AREG, ATP2B1, B4GALNT1, BAK1, BAX, BCL2, BCL2L1, BCL2L11, BCL2L2, BDKRB1, BDKRB2, BIK, BMP2, BMPR1A, BNIP3, BRCA2, BSG, BTC, BTK, CA9, CACNA1G, CALCRL, CANX, CAV1, CCK, CCKBR, CCL11, CCL16, CCL2, CCL21, CCL22, CCL25, CCL27, CCL3, CCL4, CCL5, CCL7, CCR2, CCR5, CCR9, CD151, CD19, CD1D, CD2, CD22, CD24, CD33, CD36, CD4, CD40, CD40LG, CD44, CD47, CD48, CD55, CD59, CD68, CD70, CD80, CD81, CD82, CD86, CD9, CDC42, CDH1, CDH2, CDH3, CEACAM1, CEACAM3, CEACAM6, CGA, CIB1, CLN3, CNKSR1, CNR1, CNTFR, COL18A1, COL1A1, COL1A2, CR2, CRH, CRIPTO, CSF1, CSF1R, CSF2, CSF3, CSF3R, CSK, CTNNB1, CTSD, CX3CL1, CXADR, CXCL1, CXCL10, CXCL12, CXCL2, CXCL3, CXCL6, CXCL8, CXCL9, CXCR2, CXCR3, CXCR4, CYP19A1, CYP1A1, CYP2B6, CYP2D6, DCN, DKK1, DNASE1, DPP4, DRD2, EDN1, EDN2, EDN3, EFNA1, EFNB1, EGF, EGFR, ELK1, ENG, ENPP2, EPB41L3, EPCAM, EPHA2, EPHB2, EPO, EPOR, ERBB2, ERBB3, ERBB4, EREG, ESR1, F2R, F2RL1, FAF1, FAS, FASLG, FBLN1, FBLN5, FCAR, FCER1G, FCER2, FGF1, FGF10, FGF2, FGF7, FGFR1, FGFR2, FLT1, FLT3, FLT3LG, FLT4, FN1, FOLH1, FOLR1, FPR2, FST, FURIN, FUT1, FUT3, FZD7, GAP43, GFRA1, GH1, GHR, GHRH, GIP, GJA1, GJB1, GML, GNA12, GNA13, GNRH1, GPC3, GUCA2A, GZMB, HAS2, HAS3, HBEGF, HLA-A, HLA-B, HPN, HRAS, HRG, HRH1, HRH2, HSD11B1, ICAM1, ICOSLG, IFNB1, IFNG, IFNGR1, IGF1, IGF1R, IGF2, IGF2R, IGFBP1, IGFBP2, IGFBP3, IGFBP4, IGFBP5, IGFBP6, IGFBP7, IL10, IL11, IL12A, IL12B, IL12RB1, IL13, IL15, IL15RA, IL16, IL18, IL18BP, IL1A, IL1B, IL1R1, IL1RN, IL2, IL2RA, IL2RB, IL2RG, IL3, IL33R, IL4, IL5, IL6, IL6R, IL6ST, IL7, IL9, IL9R, INHBA, INS, INSR, ITGA1, ITGA2, ITGA3, ITGA4, ITGA5, ITGA6, ITGA9, ITGAE, ITGAL, ITGAM, ITGAV, ITGAX, ITGB1, ITGB2, ITGB3, ITGB4, ITGB6, ITGB7, ITGB8, JAG1, KCNH2, KDR, KIT, KITLG, KLK3, KLKB1, KSR1, LAMA3, LAMA5, LAMB3, LEP, LGALS3, LGALS3BP, LIF, LOX, LPA, LPAR2, LPL, LRPAP1, LTA, LTB, LTBR, LTF, MAP2K2, MAS1, MCAM, MERTK, MET, MGAT5, MME, MMP1, MMP11, MMP13, MMP14, MMP15, MMP2, MMP3, MMP7, MMP9, MS4A1, MSMB, MSN, MST1R, MTOR, MUC1, MUC2, MUC4, NCAM1, NEU3, NF2, NGFR, NOTCH2, NRCAM, NRG1, NRP1, NTRK1, NTRK2, NTSR1, OCLN, P4HB, PCSK2, PDGFB, PDGFRB, PECAM1, PF4, PHB1, PLA2G2A, PLA2G4A, PLAAT3, PLAT, PLAU, PLAUR, PLD1, PLD2, PLG, PMEL, POR, PRF1, PRKCB, PRKCD, PRKCZ, PRKD1, PRL, PRLR, PSCA, PSEN2, PTAFR, PTCH1, PTGER2, PTGIS, PTGS1, PTGS2, PTHLH, PTPRA, PTPRC, PTPRF, PTPRG, PTPRJ, PTPRM, PYY, RAF1, RAP1A, RDX, RET, RHOA, RHOB, SCARB1, SDC1, SDC2, SDCBP, SELE, SELL, SELP, SELPLG, SERPINA1, SERPINB2, SERPINC1, SERPINE1, SERPINF1, SLC16A4, SLC19A1, SLC26A3, SLC3A2, SLC4A1, SLC5A5, SMPD2, SPARC, SPINT2, SPN, SPP1, SST, SSTR2, ST14, ST8SIA2, TBXA2R, TBXAS1, TEK, TF, TFF3, TFRC, TG, TGFA, TGFBR1, TGFBR2, TGFBR3, TGM1, THBS1, THBS2, THPO, THY1, TIMP1, TIMP2, TIMP3, TJP1, TLR1, TLR2, TNC, TNF, TNFRSF10A, TNFRSF10B, TNFRSF10C, TNFRSF10D, TNFRSF11B, TNFRSF13B, TNFRSF1A, TNFRSF1B, TNFRSF25, TNFRSF4, TNFRSF8, TNFRSF9, TNFSF10, TNFSF11, TNFSF12, TNFSF13, TNFSF13B, TNFSF14, TNFSF18, TNFSF8, TPMT, TRA, TRPC1, TSG101, UCP2, UGCG, VANGL1, VCAM1, VCAN, VEGFA, VEGFC, VEGFD, VIPR1, VTN, WNT1, WNT3A, WNT5A
Column: 1471-2105-7-354-S1.xls-colon_481-Name

Genes (509): ABCB1, ABCB4, ABCC1, ABCG2, ACP3, ACVR1, ACVR1B, ACVR2A, ACVR2B, ADAM12, ADAM15, ADAM9, ADORA2A, ADORA3, ADRA1B, AFP, AGER, AGTR1, AGTR2, AIMP1, ALB, ALCAM, ALK, AMH, ANPEP, ANXA2, APOE, APP, AREG, ARRB1, ARRB2, AXL, B4GALNT1, BAD, BAK1, BAX, BCAN, BCL2, BCL2L1, BCL2L11, BCL2L2, BDKRB2, BIK, BMP15, BMP2, BMP4, BMP6, BMPR1A, BRCA2, BSG, BTC, CACNA1G, CANX, CAV1, CBL, CCK, CCL2, CCL27, CCL3, CCL4, CCL5, CCL8, CCN2, CCR2, CCR5, CD14, CD151, CD19, CD22, CD24, CD28, CD33, CD36, CD4, CD40, CD40LG, CD44, CD47, CD48, CD55, CD59, CD68, CD70, CD80, CD81, CD82, CD86, CD9, CD99, CDC42, CDH1, CDH13, CDH2, CDH3, CDH4, CDH5, CEACAM1, CEACAM3, CEACAM6, CFH, CGA, CLN3, CNR1, CNTN2, COL1A1, COL4A3, CR1, CRH, CRIPTO, CSF1, CSF1R, CSF2, CSF2RA, CSF3, CSF3R, CSK, CTNNB1, CTSD, CTSL, CX3CL1, CXADR, CXCL1, CXCL12, CXCL2, CXCL8, CXCR2, CXCR4, CYP17A1, CYP19A1, CYP1A1, DCN, DKK1, DNASE1, DPP4, DRD2, DSG2, EDN1, EDN2, EDN3, EFNA5, EFNB1, EGF, EGFR, ELK1, EMP2, ENG, ENPP2, EPB41L3, EPCAM, EPHA2, EPHB2, EPO, EPOR, ERBB2, ERBB3, ERBB4, EREG, ESR1, EXT1, F10, F12, F2, F2R, F2RL1, F3, F7, FAF1, FAS, FASLG, FBLN1, FBLN5, FCER1G, FCGR2A, FGA, FGF1, FGF2, FGF3, FGF4, FGF5, FGF7, FGFR1, FGFR2, FGFR4, FLT1, FLT3LG, FLT4, FN1, FOLH1, FOLR1, FPR1, FPR2, FST, FTH1, FURIN, FUT1, FUT3, FUT7, FZD7, GAP43, GAS6, GC, GCGR, GDF9, GEM, GFRA1, GH1, GHR, GHRH, GHRL, GIP, GJA1, GJA4, GJB1, GLP1R, GNA13, GNA15, GNLY, GNRH1, GP1BB, GPC1, GPC3, GPR132, GRN, GSN, GZMB, HAS2, HAS3, HBEGF, HPN, HRAS, HRG, HRH1, HRH2, HSD11B1, ICAM1, IFNAR1, IFNB1, IFNG, IFNGR1, IGF1, IGF1R, IGF2, IGF2R, IGFBP1, IGFBP2, IGFBP3, IGFBP4, IGFBP5, IGFBP7, IL10, IL11, IL12A, IL12B, IL12RB1, IL13, IL18, IL1A, IL1B, IL1R1, IL1RN, IL2, IL24, IL2RA, IL2RB, IL3, IL4, IL5, IL6, IL6R, IL6ST, INHA, INHBA, INS, INSR, ITGA1, ITGA2, ITGA3, ITGA4, ITGA5, ITGA6, ITGA9, ITGAL, ITGAM, ITGAV, ITGAX, ITGB1, ITGB2, ITGB3, ITGB4, ITGB5, ITGB6, JAG1, JAG2, KCNH2, KDR, KIT, KITLG, KLK3, L1CAM, LALBA, LAMA3, LAMA5, LEP, LGALS3, LGALS3BP, LGALS8, LHB, LIF, LOX, LPA, LPAR2, LPL, LRP1, LRPAP1, LTA, LTB, LTBR, LTF, MAP2K2, MBL2, MCAM, MET, MGAT3, MGAT5, MME, MMP1, MMP11, MMP13, MMP14, MMP15, MMP19, MMP2, MMP3, MMP7, MMP9, MRAS, MS4A1, MSMB, MSN, MSR1, MST1R, MTOR, MUC1, MUC2, MUC4, NCAM1, NECTIN2, NF2, NGFR, NOG, NOTCH1, NOTCH2, NOTCH4, NRG1, NTRK1, NTRK2, NTRK3, NTSR1, OCLN, OSM, OXTR, P4HB, PCSK2, PDGFB, PDGFRA, PDGFRB, PDPK1, PECAM1, PF4, PHB1, PKD1, PKD2, PLA2G2A, PLA2G4A, PLA2G6, PLAT, PLAU, PLAUR, PLD1, PLD2, PLG, PMEL, POR, PRF1, PRKCD, PRKCZ, PRKD1, PRL, PRLR, PRNP, PROS1, PSAP, PSCA, PSEN1, PSEN2, PTAFR, PTCH1, PTGIS, PTGS1, PTGS2, PTH1R, PTHLH, PTPN6, PTPRA, PTPRC, PTPRF, PTPRG, PTPRJ, PTPRO, PYY, RAF1, RAMP1, RAP1GAP, RDX, RET, RHOA, RHOB, ROS1, RYK, S100B, S1PR2, S1PR3, SCARB1, SDC1, SDC2, SELE, SELL, SELP, SELPLG, SERPINA1, SERPINB2, SERPINC1, SERPINE1, SHBG, SHC1, SIGLEC7, SIRPA, SLC19A1, SLC26A3, SLC35A2, SLC3A2, SLC4A1, SLC5A5, SMO, SPARC, SPINT2, SPN, SPP1, SST, SSTR2, ST14, SULF1, TBXA2R, TBXAS1, TCN2, TEK, TF, TFPI, TFPI2, TFRC, TG, TGFA, TGFBR1, TGFBR2, TGFBR3, THBD, THBS1, THBS2, THY1, TIMP1, TIMP2, TIMP3, TIMP4, TJP1, TLR1, TLR2, TMPRSS3, TNC, TNF, TNFRSF10A, TNFRSF10B, TNFRSF10C, TNFRSF10D, TNFRSF11A, TNFRSF11B, TNFRSF14, TNFRSF1A, TNFRSF1B, TNFRSF21, TNFRSF8, TNFSF10, TNFSF11, TNFSF13B, TNFSF14, TNFSF8, TPMT, TRA, TSHR, TYRO3, UCP2, UGCG, VCAM1, VCAN, VEGFA, VEGFC, VIPR1, VTN, WNT1, WNT5A
Column: 1471-2105-7-354-S1.xls-ovary_515-Name

Genes (444): ABCB1, ABCC1, ABCG2, ACSL5, ACVR1, ACVR2A, ADAM9, ADORA2A, AFP, AGTR1, AGTR2, ALB, ALCAM, ALK, ALOX15, ANPEP, ANXA2, APOE, APP, ARRB1, ASPH, ATP2A2, ATP2B1, BAK1, BAX, BCL2, BCL2L1, BCL2L11, BDKRB2, BIK, BMP6, BMP7, BMPR1A, BNIP3, BSG, BTC, CA9, CACNA1G, CALCRL, CANX, CAV1, CCK, CCKBR, CCL2, CCL21, CCL3, CCL5, CCN1, CCN2, CCR5, CD14, CD151, CD2, CD22, CD24, CD33, CD36, CD4, CD40, CD40LG, CD44, CD47, CD55, CD59, CD68, CD80, CD81, CD82, CD86, CD9, CDC42, CDH1, CDH13, CDH17, CDH2, CDH3, CDH4, CDH5, CEACAM3, CEACAM5, CEACAM6, CGA, CLN3, CNTF, COL18A1, COL1A1, COL1A2, COL4A3, CR2, CRH, CRIPTO, CSF2, CSF3, CSK, CTNNB1, CTSD, CTSL, CX3CL1, CXADR, CXCL1, CXCL10, CXCL12, CXCL2, CXCL8, CXCL9, CYP1A1, DAG1, DCN, DLG5, DNASE1, DPP4, DRD2, EDN1, EDN3, EFNA1, EFNB1, EGF, EGFR, ELK1, ENG, EPB41L3, EPCAM, EPHB2, EPHX1, ERBB2, EREG, ESR1, F12, F2, F2R, F2RL1, F3, F7, FAS, FASLG, FBLN1, FBLN5, FGA, FGF1, FGF10, FGF2, FGF3, FGF7, FGF8, FGFR1, FGFR2, FGFR3, FGFR4, FLT1, FLT3, FLT3LG, FLT4, FN1, FOLH1, FST, FURIN, FUT1, FXYD5, FZD7, GAL, GC, GCGR, GEM, GFRA1, GH1, GHR, GHRH, GHRL, GIP, GJA1, GJB1, GLP1R, GNA12, GNA15, GNRH1, GPC1, GPC3, GPI, GPR132, GRIA1, GRN, GSN, GUCA2A, GZMB, HBEGF, HPN, HRAS, HRG, HRH1, HRH2, HTRA2, ICAM1, ICAM2, IFNB1, IFNG, IFNGR1, IGF1, IGF1R, IGF2, IGF2R, IGFBP1, IGFBP2, IGFBP3, IGFBP4, IGFBP6, IGFBP7, IL10, IL12B, IL12RB1, IL13, IL15, IL18, IL1A, IL1B, IL1R1, IL1RN, IL2, IL2RA, IL2RB, IL3, IL4, IL6, IL6R, IL7, INS, INSR, ITGA1, ITGA2, ITGA3, ITGA4, ITGA5, ITGA6, ITGAE, ITGAM, ITGAV, ITGAX, ITGB1, ITGB2, ITGB3, ITGB4, ITGB5, ITGB7, JAG1, JAG2, KDR, KIT, KLK3, KLKB1, L1CAM, LALBA, LAMA3, LAMA5, LEP, LGALS3, LGALS3BP, LIF, LOX, LPA, LPL, LRP1, LRPAP1, LTA, LTB, LTBR, LTF, MAP2K2, MBL2, MET, MME, MMP1, MMP11, MMP13, MMP14, MMP15, MMP16, MMP19, MMP2, MMP3, MMP7, MMP9, MS4A1, MSMB, MSN, MST1R, MTOR, MUC1, MUC2, MUC4, NCAM1, NEU3, NOTCH1, NOTCH2, NOTCH4, NRG1, NRP1, NTRK1, NTRK3, NTS, NTSR1, OCLN, OSM, OXTR, P2RX7, P4HB, PCSK2, PDGFB, PDGFRB, PDPK1, PECAM1, PF4, PKD1, PKD2, PKHD1, PLA2G2A, PLA2G4A, PLA2G6, PLAAT3, PLAT, PLAU, PLAUR, PLD1, PLD2, PLG, PLPP1, POMC, PPP1R3A, PRF1, PRKCB, PRKCD, PRKCZ, PRKD1, PRL, PRLR, PRNP, PRSS2, PRSS3, PSAP, PSCA, PSEN1, PSEN2, PTAFR, PTCH1, PTGIS, PTGS1, PTGS2, PTH1R, PTHLH, PTPN6, PTPRA, PTPRC, PTPRM, PYY, RAF1, RAMP1, RAMP2, RDX, RECK, RET, RGS3, RHOA, RIT1, RNASE1, RNF103, ROS1, RYK, SDC1, SEL1L, SELE, SELL, SELP, SELPLG, SERPINA1, SERPINB2, SERPINC1, SERPINE1, SIPA1, SIRPA, SLC25A1, SLC26A3, SLC3A2, SLC4A1, SLC5A5, SMO, SPARC, SPINT2, SPN, SPP1, SST, SSTR2, ST14, SULF1, TBXA2R, TCIRG1, TCN2, TF, TFF3, TFPI, TFPI2, TFRC, TG, TGFA, TGFBR1, TGFBR2, TGFBR3, TGM2, THBD, THBS1, THBS2, THY1, TIMP1, TIMP2, TJP1, TLR2, TMPRSS3, TNC, TNF, TNFRSF10A, TNFRSF10B, TNFRSF10C, TNFRSF10D, TNFRSF11B, TNFRSF14, TNFRSF1A, TNFRSF1B, TNFRSF21, TNFRSF25, TNFRSF4, TNFRSF8, TNFRSF9, TNFSF10, TNFSF11, TNFSF13B, TNFSF8, TPMT, TRA, TYRO3, UCP2, VANGL1, VCAM1, VCAN, VEGFA, VEGFC, VTN, WNT5A
Column: 1471-2105-7-354-S1.xls-pancreas_450-Name

Paper: PMC1555615
